Paper: PMC3459149
Source: Rummagene, which extracts columns of genes from supplementary tables. Genes are given as human symbols even where the study used another organism, and not in the table's order.

Column: v1.xml-Table_1-Co-stimulatory_Molecule
Genes (9): CD27, CD28, CD40LG, CTLA4, HAVCR1, ICOS, TNFRSF18, TNFRSF4, TNFRSF8
